Paper: PMC5179522
Source: Rummagene, which extracts columns of genes from supplementary tables. Genes are given as human symbols even where the study used another organism, and not in the table's order.

Column: fneur-07-00238.nxml--Vertebral_column_segment
Caption: neuronal segment are presented in Table 5 and for vertebral bony segment in Table **6**  Estimated spinal cord diameters—vertebral column bony segment referenceC1C2C3C4C5C6C7T1T2T3T4T5T6T7T8T9T10T11T12L1
Genes (12): C2 C3 C4A C5 C6 C7 CD1A CD2 CD4 CD6 CYRIB SLC25A5
